Paper: PMC12026660
Source: Rummagene, which extracts columns of genes from supplementary tables. Genes are given as human symbols even where the study used another organism, and not in the table's order.

Column: genes-16-00397.nxml-Table_2-Annotation
Genes (9): AZGP1 CALHM5 CDH3 DSG4 ENC1 GPRC5D LYVE1 NLRP10 THRSP
